Paper: PMC12093335
Gene lists read by software from the paper's tables and supplementary files (Rummagene). Names were converted to human gene symbols, whatever the organism studied; row order is not kept.

Column: ACN3-12-925.nxml-Table_1-eQTL_gene
Genes (16): STX1B, SH3GL2, MMRN1, FAM47E, TMEM106B, CAMLG, RAB29, ARIH2, ITGA8, LAT, CTSB, MAPT, GAK, TMEM175, GPNMB, BIN3
